Gene lists read by software from the paper's tables and supplementary files (Rummagene). Names were converted to human gene symbols, whatever the organism studied; row order is not kept.

Genes (2230): A2ML1, AASDH, ABCA1, ABCB10, ABCG1, ABL2, ABLIM1, ABLIM3, ABRAXAS1, ABTB2, ACAT1, ACBD3, ACOT12, ACOT2, ACOT4, ACOT8, ACOXL, ACSBG2, ACSL4, ACTL7B, ACTR8, ACTRT1, ACVR2A, ACYP2, ADAMTS6, ADAR, ADAT2, ADCY10, ADCY3, ADCY5, ADCY8, ADGRA2, ADGRF4, ADGRG4, ADGRL1, ADGRL2, ADGRV1, ADO, ADPRHL1, ADRA2C, AFF1, AFF3, AFG2A, AGMO, AGO2, AGPAT3, AGPAT5, AGRN, AK2, AK9, AKAP13, AKAP7, AKAP8, AKR1A1, AKR1B1, AKTIP, ALCAM, ALDH1B1, ALDH1L1, ALDH5A1, ALDOC, ALG10, ALG10B, ALKAL1, ALOX12B, ALOX5, ALPK1, ALS2CL, AMACR, AMBN, AMBRA1, AMER1, AMMECR1, AMOT, ANAPC16, ANAPC5, ANAPC7, ANGPT1, ANK1, ANK2, ANK3, ANKAR, ANKDD1A, ANKH, ANKRD12, ANKRD13B, ANKRD30B, ANKRD30BL, ANKRD33B, ANKRD34B, ANO2, ANO5, ANO6, ANO9, ANP32B, ANP32D, ANXA1, ANXA6, AOAH, AOPEP, AP1S2, APBA2, APOB, APOBEC4, APOOL, APRT, ARAF, ARF1, ARFGEF2, ARFIP1, ARG1, ARG2, ARHGAP20, ARHGAP24, ARHGAP25, ARHGAP42, ARHGAP8, ARHGDIB, ARHGEF16, ARHGEF26, ARID5B, ARIH1, ARL14EP, ARL15, ARL3, ARL6IP6, ARMC9, ARPC5, ARSF, ARSJ, ARVCF, ARX, ASAH2, ASAP1, ASB13, ASB4, ASMTL, ASPH, ASXL1, ASXL3, ATAD2B, ATE1, ATF6, ATF7, ATF7IP, ATG14, ATP10D, ATP1A1, ATP2B1, ATP2C1, ATP2C2, ATP5MC3, ATP5PF, ATP8B1, ATP8B4, ATXN1, ATXN2, AUP1, AUTS2, AVPR1A, AZIN2, B2M, B3GNT2, B4GALT5, BACH1, BACH2, BAIAP2L2, BANK1, BARD1, BARX2, BASP1, BATF, BBS9, BBX, BCAS4, BCAT1, BCKDHB, BCL11A, BCL6, BCO2, BDH1, BDKRB2, BEND3, BEST1, BHLHE23, BHLHE41, BICD1, BIRC3, BLNK, BLTP3B, BMAL1, BMAL2, BMP2, BMP3, BMP8A, BMPER, BNIP1, BOD1, BORA, BRINP1, BRIP1, BRME1, BTBD2, BTBD7, BTD, BTN3A1, BTRC, BUB3, BZW1, C11orf58, C11orf91, C1QL2, C1orf159, C1orf21, C20orf204, C2orf76, C4orf33, C4orf46, C5orf46, C6orf141, C6orf52, C6orf58, C7orf33, CA10, CAB39, CABP1, CACNA2D1, CACNB4, CACNG1, CACUL1, CALCB, CALCR, CALCRL, CAMK1D, CAMK2D, CAMK2G, CAMK2N1, CAMK4, CAMTA1, CANX, CAPN13, CAPN5, CARD11, CARD16, CARD8, CARMIL1, CASP1, CAST, CASZ1, CAVIN1, CBFA2T2, CBLB, CBLL2, CBR4, CC2D2B, CCDC102B, CCDC122, CCDC174, CCDC178, CCDC179, CCDC192, CCDC196, CCDC200, CCDC32, CCDC6, CCDC66, CCDC68, CCDC70, CCDC71L, CCDC85C, CCDC88C, CCDC90B, CCDC91, CCDC97, CCKAR, CCL3, CCL4, CCNA1, CCND3, CCNDBP1, CCNG2, CCP110, CCR4, CCR7, CCSER1, CCSER2, CCT8L2, CD22, CD226, CD24, CD247, CD300E, CD58, CD70, CD74, CD80, CD82, CD9, CDADC1, CDC14A, CDC42EP3, CDC50A, CDC7, CDH11, CDH12, CDH17, CDH18, CDH19, CDH26, CDH3, CDH6, CDH8, CDK13, CDK14, CDK8, CDKAL1, CDYL, CEACAM16, CEACAM4, CEBPD, CEBPG, CEBPZ, CELF1, CELF2, CELF4, CELSR2, CEMIP, CENPA, CEP120, CEP126, CEP128, CEP152, CEP68, CEP89, CER1, CERCAM, CES5A, CFAP141, CFAP161, CFAP43, CFAP45, CFAP54, CFAP61, CFHR3, CGA, CGB7, CGGBP1, CGRRF1, CHAC2, CHCHD10, CHD1L, CHD6, CHD9, CHML, CHMP4B, CHODL, CHPT1, CHRDL1, CHRM2, CHRM3, CHRNA1, CHRNA4, CHRNA7, CHRNB2, CHST14, CHST7, CHSY3, CIAO2A, CIROZ, CISD1, CISD3, CKAP4, CKM, CLCF1, CLDN14, CLEC1A, CLEC2D, CLIC2, CLIC4, CLIP4, CLNK, CLP1, CLRN2, CLVS2, CMC4, CMTM7, CMTM8, CMYA5, CNBD1, CNKSR2, CNNM2, CNOT6L, CNTN1, CNTN5, CNTN6, CNTNAP4, CNTNAP5, COA5, COA7, COBLL1, COG2, COL1A2, COL22A1, COL4A3, COL6A3, COL8A1, COLEC10, COLEC11, COLGALT2, COMMD1, COMMD10, COMMD9, CORO2B, COTL1, COX17, COX4I1, COX6C, COX7A2, COX8A, CPA4, CPB2, CPEB4, CPNE1, CPPED1, CPSF6, CPXCR1, CR1L, CRACDL, CRB1, CRCP, CREB5, CREBRF, CREG2, CRELD2, CRISPLD1, CRISPLD2, CRTAP, CRTC1, CRTC2, CSF1, CSGALNACT1, CSMD1, CSNK1A1L, CSNK1G3, CSRNP3, CSTA, CSTF2T, CSTL1, CSTPP1, CT45A1, CTAGE1, CTBP2, CTH, CTNNB1, CTNND2, CTRB1, CTSE, CTTNBP2, CTXN3, CUEDC2, CUL3, CUX1, CWC27, CWH43, CXCL13, CXCL17, CXCR5, CYB5A, CYP11A1, CYP3A7, CYP46A1, CYRIA, CZIB, DAB2IP, DACH1, DACH2, DAD1, DAGLA, DAP, DAPK1, DCAF12L1, DCAF12L2, DCAKD, DCBLD2, DCD, DCDC2, DCLK2, DCLK3, DCSTAMP, DDOST, DDX18, DDX24, DDX3Y, DDX59, DDX60, DDX60L, DELE1, DENND1B, DENND2B, DENND3, DENND4A, DEPDC1, DEPDC1B, DERA, DERL1, DEUP1, DGKB, DGKG, DHRS12, DHRS2, DHRS4, DHX34, DHX58, DHX9, DIP2B, DIPK2A, DIPK2B, DISP2, DKC1, DKK2, DLG2, DLGAP4, DLX6, DMD, DMRTA1, DNAAF11, DNAH5, DNAH6, DNAJA2, DNAJC10, DNAJC13, DNAJC15, DNMT3L, DOCK10, DOCK3, DOCK4, DPP10, DPP4, DPP6, DRD5, DROSHA, DSP, DST, DTNBP1, DUSP1, DUSP15, DUSP19, DUSP26, DUSP5, DVL1, DYRK1A, EAPP, EBF1, EBF4, ECE1, ECHDC1, EDEM3, EDIL3, EDN1, EEA1, EED, EEF1A2, EEFSEC, EEIG2, EFNB2, EFR3A, EGF, EGLN3, EGR2, EHD3, EHD4, EHF, EHMT1, EID3, EIF2AK3, EIF2S2, EIF3J, EIF4E, EIF6, ELAC2, ELAPOR1, ELAVL2, ELF4, ELK3, ELMO1, ELOB, ELOVL3, ELOVL6, ELP3, EML5, EMP1, EMP2, EN1, ENDOV, ENOX2, ENPEP, ENPP5, ENPP6, ENSA, ENTPD4, ENTPD7, ENTREP1, EPB41L5, EPDR1, EPHA2, EPHA3, EPHB1, EPRS1, EPS15, EPSTI1, ERAP2, ERC1, ERCC4, ERG, ERGIC1, ERI2, ERICH4, ERN1, ESD, ESRRG, ESYT2, ETF1, ETHE1, ETV1, ETV5, ETV6, EVA1A, EVI5L, EVX2, EXO1, EXOC2, EXOC6, EXT1, EXTL2, EYA3, F5, FAABTP, FAAH2, FABP5, FAF1, FAHD2A, FAM107B, FAM110A, FAM110B, FAM124A, FAM131C, FAM133A, FAM135B, FAM13A, FAM161B, FAM181B, FAM241A, FAM3D, FAM43A, FAM53A, FAM76B, FANCL, FAR2, FARS2, FASLG, FASTKD5, FAT1, FAT3, FAT4, FBLN1, FBRSL1, FBXL17, FBXL22, FBXO32, FBXO33, FBXO4, FBXW11, FBXW4, FBXW7, FCGR2A, FCN1, FCRL5, FDPS, FGD3, FGD4, FGF13, FGF9, FGFR3, FGGY, FHL2, FHOD1, FICD, FIG4, FIGN, FILIP1, FIP1L1, FJX1, FLNB, FLRT3, FMNL2, FMO4, FNBP1, FNDC3A, FNDC3B, FNIP2, FNTA, FOXB1, FOXK1, FOXN3, FPR3, FREM1, FRG2B, FRMD4B, FRMD8, FRRS1, FSCB, FSCN1, FSD1L, FSD2, FSHR, FTL, FUNDC2, FYN, G2E3, GAB2, GADD45A, GADD45B, GALC, GALK2, GALNT1, GALNT14, GALNT17, GALNT4, GALNT8, GAREM1, GAREM2, GARIN6, GARNL3, GATA5, GBA3, GBF1, GBP1, GBP2, GBP3, GCA, GCFC2, GDAP2, GDI2, GFI1B, GGT1, GGTLC1, GHITM, GHSR, GIPC2, GIT2, GJA3, GK5, GLG1, GLIS2, GLYATL1, GMPR, GNG2, GNL3L, GNPDA2, GOLGA3, GOLGB1, GOLIM4, GORAB, GP2, GPAT3, GPATCH11, GPBP1, GPC5, GPHN, GPHRB, GPM6A, GPN2, GPR137B, GPR141, GPR150, GPR171, GPR20, GPR3, GPR37L1, GPR68, GPRIN3, GPX3, GRAMD2B, GRAMD4, GRB14, GREM2, GRHL3, GRIK2, GRIN1, GRIP1, GRPR, GRXCR1, GSC2, GSDME, GSS, GSTT4, GTF2A2, GTF2B, GTF2E1, GTF3C2, GTF3C5, GTF3C6, GTPBP6, GXYLT1, GYPC, HAAO, HABP2, HACD4, HACE1, HADH, HAO2, HAPLN1, HAPSTR1, HAS2, HAS3, HCFC2, HCLS1, HCN1, HCN2, HCN4, HDAC9, HDC, HDHD2, HECTD2, HEG1, HELQ, HGSNAT, HHAT, HHIPL1, HHIPL2, HHLA2, HIF1AN, HINT1, HIP1, HIPK3, HIVEP2, HLA-A, HLA-B, HLA-C, HLA-DMA, HLA-DOA, HLA-DOB, HLA-DPA1, HLA-DPB1, HLA-DQA1, HLA-DRA, HLA-DRB1, HLA-E, HLA-F, HMCN2, HMGB1, HMGCR, HMGN3, HMGN5, HMHB1, HNRNPCL1, HOATZ, HORMAD2, HRC, HRH2, HS2ST1, HS3ST1, HS6ST3, HSD11B1, HSD17B10, HSPA1B, HSPA9, HSPB8, HTR2A, HTR2B, HTR4, IBTK, ICAM2, ICAM4, ICE1, IDH2, IFFO2, IFI16, IFI44, IFI44L, IFI6, IFIT1, IFIT1B, IFIT2, IFIT3, IFIT5, IFNA5, IFNA7, IFNAR2, IFNE, IFNW1, IFRD1, IGF2R, IGFL1, IGSF23, IL10RB, IL15, IL17B, IL19, IL1R1, IL1RAP, IL1RN, IL20RB, IL22, IL22RA1, IL23A, IL2RB, IL3RA, IL6R, IL7, ILDR1, ILF3, IMMP2L, IMPG2, INCENP, INPP4B, INPP5A, INPP5B, INPP5F, INSIG1, INSM1, INVS, IPMK, IPO11, IPO4, IPPK, IRF1, IRF4, IRF9, IRX1, IRX4, ISM1, ISX, ITGA2, ITGA9, ITGAV, ITGB1BP1, ITGB6, ITGBL1, ITM2B, ITPR2, IZUMO3, JADE1, JAG1, JAK1, JAK2, JAKMIP2, JAKMIP3, JOSD1, JUNB, KANSL1, KANSL1L, KANSL2, KAT5, KAT7, KAZN, KBTBD8, KCNA1, KCNA4, KCNA5, KCNAB1, KCNC2, KCNC3, KCNE3, KCNIP4, KCNJ3, KCNK9, KCNMA1, KCNMB2, KCNMB3, KCNN1, KCNN2, KCNQ2, KCNS2, KCNS3, KCNV1, KCTD10, KCTD12, KCTD21, KCTD6, KCTD8, KDELR2, KDM2B, KDM4A, KDM6A, KDM7A, KEAP1, KEL, KHDC4, KHDRBS2, KHDRBS3, KHNYN, KIAA1191, KIAA1210, KIAA1755, KICS2, KIDINS220, KIF13A, KIF14, KIF21B, KIF26A, KIF2B, KIFAP3, KIRREL1, KISS1R, KLF12, KLF13, KLF14, KLF2, KLF5, KLF6, KLF9, KLHL1, KLHL8, KLK10, KMT2D, KPNB1, KREMEN2, KRR1, KYNU, L1TD1, LAMA2, LAMC1, LANCL2, LAPTM4A, LARGE1, LAS1L, LAYN, LBP, LCA5, LCLAT1, LCORL, LCP1, LCP2, LDB1, LDHC, LDLRAD3, LDLRAD4, LEF1, LGMN, LGSN, LHFPL6, LIG4, LIMS1, LINGO2, LIPA, LMF2, LMNTD1, LNPEP, LOC124900467, LOC124906010, LONRF3, LPAR6, LRATD1, LRCH1, LRCH3, LRFN1, LRP12, LRRC15, LRRC20, LRRC4C, LRRC7, LRRC9, LRRN3, LSM10, LSM14B, LTBP2, LTBP4, LY6E, LY6K, LY9, LYN, LYSMD2, MAB21L3, MACC1, MACF1, MACIR, MACO1, MACROD2, MAFB, MAGEA8, MAGEB18, MAGI3, MAML2, MAN1A2, MAP1LC3A, MAP2, MAP3K13, MAP3K15, MAP3K4, MAP3K7, MAP3K8, MAPK10, MAPK15, MAPK1IP1L, MAPKAPK2, MAPKBP1, MARCHF1, MARCHF11, MARCKS, MAS1, MAST2, MAT2B, MATN2, MBL2, MBNL2, MBOAT1, MBTPS2, MCC, MCCC2, MCM3, MCUB, MDGA1, MDH1, MDM2, MECOM, MED10, MED27, MED30, MED6, MEGF11, MEGF8, MEIS2, MEMO1, MESP2, MET, METTL16, MFAP3, MFSD1, MFSD2A, MGA, MGAT2, MGAT3, MIA, MICAL3, MICU2, MINAR1, MISP, MKRN2OS, MLC1, MLEC, MLKL, MMP21, MMP7, MNMIP1, MNS1, MNT, MOB2, MORC3, MOSPD2, MOV10L1, MPEG1, MPV17, MPZL1, MRAP2, MRGBP, MRGPRE, MROH5, MRPL19, MRPL36, MRPL46, MRPS14, MRPS30, MRTFB, MS4A7, MSC, MSN, MT4, MTERF1, MTFP1, MTHFD1L, MTHFD2, MTHFD2L, MTHFS, MTIF3, MTMR12, MTMR2, MTMR6, MTMR8, MTR, MTRR, MTSS1, MUC20, MUC3A, MUC7, MUTYH, MXRA7, MYB, MYCBP2, MYCL, MYF6, MYH9, MYLIP, MYLK2, MYO16, MYO1A, MYO5A, MYO5C, MYO6, MYOG, MYRIP, NAA30, NADK2, NAT8, NAV2, NBEA, NBPF1, NBPF15, NBPF20, NCK2, NCKAP1L, NCKAP5, NCOA1, NCOA6, NCOA7, NCOR2, NDE1, NDEL1, NDST4, NDUFAF7, NDUFS2, NDUFV2, NECAP2, NEDD1, NEDD4L, NEK7, NELFCD, NEO1, NES, NFASC, NFATC2, NFIB, NFKBIZ, NFX1, NHLH1, NHLRC3, NIBAN1, NIPAL2, NKAIN2, NLRP1, NMBR, NMD3, NME1, NOC2L, NOL4L, NOS1, NOS2, NOTCH2, NOTCH2NLA, NOVA1, NPAS2, NPAT, NPBWR2, NPC1L1, NPL, NPLOC4, NPTN, NPY, NR2C1, NR3C2, NR4A1, NR5A1, NR5A2, NRARP, NRCAM, NRDC, NRG2, NRGN, NRIP1, NRK, NRN1, NRXN1, NRXN3, NSG1, NSL1, NSMAF, NSMCE2, NSMCE3, NSMF, NSRP1, NSUN4, NT5C1A, NT5DC3, NTM, NTMT2, NTSR1, NUBP1, NUCKS1, NUDT11, NUDT12, NUMB, NUP35, NUP54, NXT1, NYAP2, OAS2, OASL, OBI1, OCSTAMP, OGDH, OLFML3, OMG, ONECUT2, OPALIN, OPLAH, OPN1SW, OPRK1, OR13D1, OR4C46, OR4M1, OR51V1, OR52E2, OR52K1, OR6C70, OR6M1, OR7A17, OR8A1, OR8B12, OR8B4, OR8B8, ORC5, OS9, OSBPL3, OSBPL9, OST4, OSTF1, OTOA, OTOGL, OTOL1, OTUD4, OTULIN, OTULINL, OTX1, OXNAD1, OXR1, OXTR, P2RX4, P2RX7, P2RY8, P3H2, PABPC4L, PABPC5, PACSIN3, PAFAH1B2, PAGE4, PALLD, PALM2AKAP2, PAM, PANX2, PAPOLG, PAPPA, PAQR8, PARL, PARP11, PARP12, PARP14, PARP15, PARP4, PARP8, PAWR, PAX7, PCCA, PCDH1, PCDH10, PCDH15, PCDH17, PCDHAC2, PCED1B, PCF11, PCIF1, PCLO, PCOLCE2, PCSK1, PCTP, PCYT1B, PDCD6, PDCD6IP, PDE11A, PDE4B, PDE4D, PDGFB, PDIA3, PDIA6, PDLIM5, PDS5A, PDSS1, PDZRN4, PELI2, PEPD, PFKP, PGF, PGM1, PGM2, PGM3, PHACTR1, PHACTR4, PHB1, PHF14, PHF3, PHKG2, PHTF2, PHYHD1, PIANP, PIGA, PIK3C2G, PIK3C3, PIK3CB, PIK3R1, PIK3R2, PIK3R3, PIK3R6, PIP4K2B, PITPNM2, PITX2, PJA2, PKIA, PKIG, PLA1A, PLA2G4A, PLA2G4E, PLA2R1, PLB1, PLCH1, PLCL2, PLCXD3, PLEK, PLEKHA2, PLEKHA7, PLEKHA8, PLEKHG3, PLEKHG7, PLEKHO1, PLG, PLGRKT, PLIN5, PLLP, PLN, PLOD2, PLPP3, PLPP7, PLPPR1, PLPPR4, PLSCR1, PMEPA1, PMM2, PNKD, PNLIPRP3, PNMA2, PNN, PNOC, PNPLA4, PNPLA7, PNRC2, POC1B-GALNT4, POF1B, POLD1, POLG2, POLR1E, POLR3GL, POLR3K, POM121L12, PON1, POTEA, POU3F4, PPARA, PPARGC1A, PPDPFL, PPFIA4, PPFIBP2, PPM1H, PPP1R12B, PPP1R1A, PPP1R9A, PPP2R2B, PPP3CC, PPP4R2, PPP4R3B, PRAG1, PRB3, PRC1, PRCP, PRDM14, PRDM15, PRDM2, PRDM9, PRELID2, PRELP, PREP, PREX1, PRICKLE1, PRKACB, PRKAG1, PRKD1, PRKG1, PRL, PRLH, PRMT8, PROSER3, PROX1, PROZ, PRPH, PRPSAP2, PRR16, PRR23E, PRR5L, PRRC2C, PRSS37, PRSS48, PSAP, PSEN2, PSMA5, PSMC4, PSMD10, PSMD12, PSMD13, PSMD14, PSMF1, PTCHD4, PTDSS1, PTGER3, PTGER4, PTHLH, PTP4A1, PTP4A2, PTPN1, PTPN3, PTPRE, PTPRF, PTPRG, PTPRJ, PTPRU, PTTG1, PTTG2, PYGM, PYROXD1, QPCT, R3HCC1L, R3HDM1, RAB10, RAB11A, RAB11FIP1, RAB18, RAB21, RAB26, RAB28, RAB2B, RAB3B, RAB3C, RAB3GAP1, RAB5B, RAB9A, RABGAP1L, RABGEF1, RAD51AP2, RAI14, RALYL, RAMP3, RAP1A, RAP2A, RAP2B, RAP2C, RAPGEF2, RAPGEF6, RARA, RARB, RASEF, RASGEF1B, RASGRP1, RASGRP3, RASL11A, RASL12, RASSF10, RASSF2, RASSF8, RBBP8, RBCK1, RBFOX3, RBM14-RBM4, RBM26, RBM4, RBM46, RBMS2, RBMXL2, RBMY1E, RBPJ, RC3H1, RCC1, RDH13, RDH14, RDX, REG4, REL, REM2, REPS2, RESF1, RETREG1, RFC3, RFFL, RFPL4AL1, RFPL4B, RFTN1, RFX2, RFX3, RFX7, RGL1, RGMA, RGPD2, RGS1, RGS10, RGS16, RGS20, RGS3, RHAG, RHOB, RHOBTB1, RHOF, RHOH, RIMS2, RIN3, RIPK2, RIPOR2, RIT1, RMC1, RMND5A, RNF13, RNF144B, RNF181, RNF187, RNF19B, RNF215, RNF8, ROBO1, ROBO4, RP1, RPA3, RPL17, RPL22L1, RPN1, RPRD2, RPS21, RPS27, RPS27L, RPS29, RPS3A, RPS6KA3, RPS6KA5, RPS6KC1, RPS9, RPTOR, RPUSD3, RRAGB, RRAS2, RRM1, RRP15, RSAD2, RSL24D1, RSPO4, RSRP1, RTKN2, RTL5, RTL9, RTN1, RTN3, RTN4, RTP2, RUBCN, RUFY1, RUFY3, RUFY4, RUNDC3B, RUNX2, RUVBL1, RXFP1, RXRA, RXRB, RYBP, RYK, S100A2, S1PR4, SAGE1, SAMD4A, SAMD9, SARDH, SARNP, SASH1, SATB1, SAV1, SBF2, SBNO2, SCAPER, SCARB1, SCG2, SCML1, SCML4, SCN2A, SCN8A, SCNN1B, SCOC, SCRIB, SCRT1, SCUBE3, SDCBP, SDHAF3, SDK1, SEC14L2, SEC22A, SEC22B, SEC61A1, SEC61A2, SEL1L3, SELENOK, SELENOT, SEMA4A, SEMA6D, SENP6, SENP8, SEPTIN11, SEPTIN5, SERBP1, SERINC3, SERPINA2, SERPINB8, SERPINE2, SESN1, SETD5, SETDB2, SFI1, SFRP4, SFSWAP, SFT2D1, SGCB, SGCD, SGK1, SGMS2, SH2D1A, SH2D3C, SH2D4A, SH2D4B, SH3BP1, SH3BP4, SH3GL2, SH3GLB1, SH3KBP1, SH3PXD2B, SH3TC2, SHANK3, SHC4, SHH, SHISA2, SHISA8, SHISA9, SHMT2, SHOX, SHQ1, SIK2, SIL1, SIPA1L1, SIRPB2, SIRT2, SKAP2, SLAIN1, SLAIN2, SLAMF1, SLC10A4, SLC13A1, SLC17A6, SLC17A9, SLC1A1, SLC22A12, SLC22A2, SLC22A3, SLC23A2, SLC24A1, SLC24A4, SLC25A10, SLC25A24, SLC25A51, SLC25A6, SLC26A2, SLC28A3, SLC29A1, SLC2A13, SLC2A2, SLC2A9, SLC30A8, SLC35F1, SLC35G2, SLC36A4, SLC38A1, SLC38A11, SLC38A2, SLC38A4, SLC39A14, SLC41A2, SLC44A1, SLC46A3, SLC4A7, SLC5A12, SLC5A5, SLC6A15, SLC6A19, SLC7A3, SLC7A7, SLC7A9, SLC8A3, SLC9A1, SLC9A8, SLC9B2, SLCO1A2, SLCO3A1, SLCO4A1, SLCO4C1, SLCO5A1, SLIT2, SLITRK1, SLITRK6, SLMAP, SMAD2, SMAD3, SMAD4, SMAD7, SMG1, SMIM29, SMLR1, SMU1, SMURF1, SMYD2, SMYD3, SNAI1, SNAI2, SNCG, SNF8, SNTG1, SORCS3, SOX3, SP1, SP100, SPAG6, SPATA12, SPATA13, SPATA16, SPATA18, SPCS3, SPESP1, SPIN3, SPIN4, SPMIP2, SPP1, SPPL3, SPR, SPRED1, SPRYD3, SPSB1, SPTBN1, SQSTM1, SRA1, SRC, SRD5A2, SREBF1, SRGAP2, SRGN, SRPRB, SRSF11, SRSF6, SS18, SSBP3, SSPN, SSRP1, SSUH2, ST3GAL6, ST6GALNAC3, ST6GALNAC6, ST8SIA1, STAC2, STAC3, STARD13, STAT1, STEAP1B, STEAP3, STH, STIM2, STK24, STK31, STK39, STOML3, STS, STX1A, STX8, STXBP6, SUB1, SUGCT, SULT1C2, SVIP, SYF2, SYNGR1, SYT1, SYT4, SYTL3, TAB2, TAF1, TAF11, TAF1B, TAF4, TAGAP, TAGLN2, TANK, TATDN1, TBC1D1, TBC1D4, TBCEL, TBL1X, TBPL1, TBX1, TBX15, TBX19, TBX21, TCEA2, TCF12, TCF4, TCF7, TCIM, TCOF1, TCTN1, TCTN3, TECPR2, TECRL, TECTA, TECTB, TEF, TENM1, TEP1, TESC, TET1, TEX101, TEX13A, TEX48, TEX50, TEX9, TFCP2L1, TFF3, TG, TGFBR3, TGIF2LX, TGOLN2, THAP12, THAP4, THBS2, THEMIS, THG1L, THOC2, THY1, TIAM2, TIGD4, TIMM21, TINAGL1, TIPE1, TKT, TKTL2, TLE1, TLN1, TLR1, TLR4, TLR8, TM4SF20, TM4SF4, TM9SF1, TMA7, TMBIM6, TMCC1, TMCC2, TMCC3, TMEM106B, TMEM117, TMEM130, TMEM131, TMEM138, TMEM140, TMEM141, TMEM154, TMEM160, TMEM161B, TMEM167B, TMEM17, TMEM170B, TMEM184C, TMEM267, TMEM37, TMEM38B, TMEM65, TMOD1, TMPRSS11D, TMTC3, TNFAIP1, TNFAIP2, TNFAIP8, TNFRSF11B, TNFRSF18, TNFSF11, TNFSF13B, TNFSF18, TNFSF8, TNIP1, TNIP3, TOP1, TOP1MT, TOR1B, TOR4A, TP53AIP1, TP53BP2, TP53I11, TP63, TPD52, TPK1, TPSD1, TRAF1, TRAF3, TRAF3IP2, TRAF5, TRAM1L1, TRAM2, TRANK1, TRARG1, TRDMT1, TRERF1, TRHDE, TRIB1, TRIL, TRIM2, TRIM29, TRIM34, TRIM49B, TRIM55, TRIM69, TRIO, TRMT1L, TRMT5, TRNT1, TRPA1, TRPC3, TRPC4, TRPC4AP, TRPS1, TSC22D1, TSC22D2, TSC22D3, TSG101, TSGA10, TSHZ2, TSLIG1, TSLIG3A, TSLIG3B, TSLP, TSN, TSPAN14, TSPAN3, TSPAN5, TSPAN9, TSPO, TSPYL1, TTC1, TTC14, TTC23L, TTC5, TTLL7, TUBA1A, TUBB2B, TUBE1, TWF1, TXK, TXNL4B, TYRP1, U2AF1, U2AF2, UBA5, UBAP1, UBASH3A, UBD, UBE2H, UBE2I, UBE2L6, UBE2NL, UBE3B, UBL3, UBL4B, UBQLN2, UBR4, UCHL5, UFM1, UGGT1, UGGT2, UGP2, UGT2B10, UGT2B7, ULBP2, ULK4, UNC5CL, UNC80, UQCC4, UQCC5, UQCRFS1, UQCRQ, URI1, USE1, USP30, USP47, USP54, USP6NL, USP9X, UTS2B, UTY, VAC14, VAPB, VASP, VAV3, VCP, VCX, VDAC1, VDR, VMA22, VMP1, VOPP1, VPS13B, VPS13D, VPS35, VPS37B, VPS41, VPS51, VRK2, VSIG4, VTI1A, VWA5A, VWDE, WARS2, WASF2, WDFY1, WDFY2, WDPCP, WDR7, WDR81, WDSUB1, WHAMM, WIPI1, WIPI2, WNT10A, WNT11, WWOX, WWTR1, XCL1, XCR1, XKR4, XPOT, XRN1, YBX2, YLPM1, YPEL5, YTHDC2, ZBED1, ZBED8, ZBP1, ZBTB20, ZBTB24, ZBTB38, ZBTB40, ZBTB43, ZBTB7A, ZC3H12C, ZCCHC14, ZCCHC7, ZDHHC8, ZEB1, ZFAND3, ZFAT, ZFP36L1, ZFP36L2, ZFP64, ZFR2, ZFYVE21, ZFYVE26, ZG16, ZIC2, ZMAT3, ZMAT4, ZNF107, ZNF140, ZNF141, ZNF157, ZNF165, ZNF18, ZNF184, ZNF19, ZNF215, ZNF250, ZNF274, ZNF281, ZNF362, ZNF365, ZNF366, ZNF430, ZNF431, ZNF48, ZNF506, ZNF519, ZNF521, ZNF536, ZNF543, ZNF549, ZNF563, ZNF574, ZNF622, ZNF623, ZNF626, ZNF648, ZNF664, ZNF687, ZNF695, ZNF708, ZNF710, ZNF716, ZNF729, ZNF732, ZNF736, ZNF770, ZNF827, ZNF92, ZNF99, ZNG1E, ZNRF2, ZSCAN10, ZXDA, ZZZ3
Column: 41375_2023_2013_MOESM4_ESM.xlsx-Table_S8_7-Nearest_Ensembl
Caption: 593 upregulated and 429 downregulated genes. Results were validated in L-428 cells (Supplementary Table **S8**)  Supplementary Table S8

Paper: PMC10624633 (part 2 of 4)
